Paper: PMC12846789
Source: Rummagene, which extracts columns of genes from supplementary tables. Genes are given as human symbols even where the study used another organism, and not in the table's order.

Column: pnas.2515691123.sapp.pdf-18-BORCS5
Genes (8): BLOC1S1, BLOC1S2, BLOC1S5, BORCS5, BORCS6, BORCS7, KXD1, SNAPIN

Column: pnas.2515691123.sapp.pdf-18-BLOC1S1
Genes (9): BLOC1S1, BLOC1S2, BORCS5, BORCS6, BORCS7, BORCS8, DTNBP1, KXD1, SNAPIN

Column: pnas.2515691123.sapp.pdf-19-BLOC1S5
Genes (7): BLOC1S6, BORCS5, BORCS6, BORCS7, BORCS8, DTNBP1, SNAPIN

Column: pnas.2515691123.sapp.pdf-19-DTNBP1
Genes (7): BLOC1S5, BLOC1S6, BORCS5, BORCS6, BORCS7, BORCS8, SNAPIN

Column: pnas.2515691123.sapp.pdf-20-SNAPIN; pnas.2515691123.sapp.pdf-20-BORCS6
Genes (5): BORCS6, BORCS7, BORCS8, DTNBP1, SNAPIN

Column: pnas.2515691123.sapp.pdf-21-Protein_2
Genes (5): BLOC1S1, BLOC1S2, BORCS5, BORCS6, BORCS7

Column: pnas.2515691123.sapp.pdf-22-BLOC1S1
Genes (10): BLOC1S1, BLOC1S2, BLOC1S4, BLOC1S6, BORCS5, BORCS6, BORCS7, BORCS8, KXD1, SNAPIN

Column: pnas.2515691123.sapp.pdf-22-BORCS7
Genes (9): BLOC1S1, BLOC1S2, BLOC1S4, BLOC1S6, BORCS5, BORCS6, BORCS7, KXD1, SNAPIN
